Gene lists read by software from the paper's tables and supplementary files (Rummagene). Names were converted to human gene symbols, whatever the organism studied; row order is not kept.

Genes (9): CKLF, CMTM1, CMTM2, CMTM3, CMTM4, CMTM5, CMTM6, CMTM7, CMTM8
Column: fonc-10-595973.nxml--CMTMs
Caption: latest studies on the detailed functions and underlying molecular mechanisms of CMTMs in HCC (**Table 1**)  CMTMs functions in Hepatocellular CarcinomaCKLF1CMTM1CMTM2CMTM3CMTM4pro-tumorCMTM5CMTM6CMTM7CMTM8

Paper: PMC7691587
